Paper: PMC10899210 (part 19 of 25)
Source: Rummagene, which extracts columns of genes from supplementary tables. Genes are given as human symbols even where the study used another organism, and not in the table's order.

Column: 41537_2024_439_MOESM2_ESM.xlsx-Supplementary_Data_File_S8-Unnamed_1510
Genes (25): ADAM22, AMPH, ARC, ATG101, CEP170B, CNKSR2, DDX4, EBF4, FAM234B, GGTA1, GPC2, IGSF9, KCNAB1, KIF26A, LANCL2, MICU3, N4BP3, PCGF2, PDE4A, PLG, RAC2, SOBP, THUMPD2, TM6SF1, UNC119

Column: 41537_2024_439_MOESM2_ESM.xlsx-Supplementary_Data_File_S8-Unnamed_1511
Genes (24): ASAP3, BIRC5, ENOX1, GCA, GJB1, HACD2, HAGHL, ICA1L, KIAA0513, KIRREL1, KLHL42, KREMEN1, MCM10, MRPL43, PRDX6, RUBCN, SLC4A4, SMIM15, SOCS3, SPOUT1, THOC1, WDR19, WDR46, ZNF335

Column: 41537_2024_439_MOESM2_ESM.xlsx-Supplementary_Data_File_S8-Unnamed_1513
Genes (26): AP5M1, APCDD1, BSN, CACNB1, CFH, EFS, ELP1, FDX2, GALNT16, GFOD1, HDAC11, KCNH2, KPNB1, MAGI2, MAP7D2, MEFV, NPPC, RASL10A, RPL14, SAMTOR, SOBP, SOX9, STX6, TSPYL5, UNKL, VPS28

Column: 41537_2024_439_MOESM2_ESM.xlsx-Supplementary_Data_File_S8-Unnamed_1514
Genes (26): ACSBG1, ADGRA1, BAG5, BANF1, CLU, DGKB, DYRK1A, EFNA1, FAM222A, H2BC9, ITPR1, KBTBD6, LAMP2, LIN7A, MED6, NECTIN1, RABL6, RSPH14, RTL5, RYR1, SMIM13, SMIM7, STN1, VPS11, WWC1, ZNF467

Column: 41537_2024_439_MOESM2_ESM.xlsx-Supplementary_Data_File_S8-Unnamed_1515
Genes (28): ABR, ARHGAP19, BABAM2, CBARP, CTTNBP2NL, CUL9, DGUOK, GDPD5, HMGXB3, HNRNPCL1, KEAP1, KIF21B, KLHL1, LRRN3, MPDZ, NOTCH3, PCGF2, PDGFD, PON1, RGS21, SDHAF4, SEC31B, SPACA9, SPNS2, TCEAL1, TMED3, TRIM32, TUBA8

Column: 41537_2024_439_MOESM2_ESM.xlsx-Supplementary_Data_File_S8-Unnamed_1516
Genes (28): ANAPC15, ASCL3, BCAR1, CACTIN, CETN2, CLEC2L, CNOT9, COPZ1, COXFA4L2, DLG2, EOMES, GLT1D1, HTR2C, JUP, KCTD8, KNOP1, MIMS2, NTMT1, PLK1, PLXNA1, PRICKLE4, PTPRH, PWP2, PWWP2B, SPIRE1, TRAF4, VCY1B, WBP1L

Column: 41537_2024_439_MOESM2_ESM.xlsx-Supplementary_Data_File_S8-Unnamed_1517
Genes (24): ALKBH6, AVPI1, BABAM2, DSG3, FABP3, FLRT3, FUT9, GAREM2, GARIN5A, GPC2, HAGHL, HCN1, IL21, KIF21A, LRRN1, MLX, RAD23B, S100A16, SDSL, SLC7A10, SNX21, SYNGAP1, VIPAS39, ZNF132

Column: 41537_2024_439_MOESM2_ESM.xlsx-Supplementary_Data_File_S8-Unnamed_1519
Genes (29): AKR1A1, ASCL1, ATP5MC1, C2orf72, COLGALT1, EIF4E2, ETFRF1, FGFR2, FLRT2, GAREM1, GPR17, GRIP1, GRP, IQSEC3, KCNK3, LMBR1L, MECP2, MND1, NELFA, PCNX4, SCARA3, SLC38A3, SOX15, SYNJ1, TAP2, THAP12, TREH, TRPM2, ZNF532

Column: 41537_2024_439_MOESM2_ESM.xlsx-Supplementary_Data_File_S8-Unnamed_1521
Genes (25): AP5Z1, ASGR1, CACNB1, CASTOR1, CNOT9, DDX25, DNALI1, EBF4, ENOX1, FAT4, FRRS1L, GUCD1, ICOSLG, MGAT5, NMNAT2, PCNX3, PDE8B, PDGFRB, PDIA3, PGAP4, PIK3R3, PSIP1, TINF2, WNK2, ZCCHC3

Column: 41537_2024_439_MOESM2_ESM.xlsx-Supplementary_Data_File_S8-Unnamed_1522
Genes (28): ABRAXAS2, AVPI1, CD83, DDX3Y, EPHB2, GPR39, HID1, ICA1, KLHL42, MIEF2, NR2F6, NTMT1, PAM, PAMR1, PBLD, PLPPR4, PPARGC1B, RFTN2, RIMBP2, RPRML, SLC35F2, SOX5, SQLE, SRGAP2, STK32B, STX5, TMEM108, TMEM132E

Column: 41537_2024_439_MOESM2_ESM.xlsx-Supplementary_Data_File_S8-Unnamed_1523
Genes (29): BCL2, BORCS8, BRINP1, CDHR1, CLDN10, EID2B, ENAH, EPHA7, FAM234B, FGF9, ING4, MICU3, MMP28, NEUROD2, PARD3, PCED1A, PIP4P2, PLPP6, PPP2R2D, RAB3C, SELENOP, STMP1, TCF19, TMEM263, TPGS1, TRIM54, VIM, VIRMA, VPS9D1

Column: 41537_2024_439_MOESM2_ESM.xlsx-Supplementary_Data_File_S8-Unnamed_1524
Genes (27): ABHD6, ACACA, ATP2A2, CAP2, DICER1, ELF5, FAAP100, FRRS1L, GAL3ST3, GATM, GPR158, GRIN2C, KAZN, LAMB2, MXD3, MXRA8, ORC1, PEX2, PPP1R13B, PYCR3, RTN4R, SOBP, SPOUT1, TMEM151A, USB1, USF1, WDCP

Column: 41537_2024_439_MOESM2_ESM.xlsx-Supplementary_Data_File_S8-Unnamed_1525
Genes (24): AAR2, ABCD3, ADHFE1, ADRA2A, ATRX, CDCA5, CNKSR2, DIP2C, FLAD1, GATM, HLA-DRB1, LHFPL6, LIMA1, LIMD2, NEK7, NR4A2, PRPF39, RNF144A, SLC38A5, SPOUT1, TBPL1, TECPR2, TIAM1, WFDC1

Column: 41537_2024_439_MOESM2_ESM.xlsx-Supplementary_Data_File_S8-Unnamed_1527
Genes (28): AMIGO1, AP3D1, CDH11, CNNM1, HSD17B8, MAGI1, MMP15, NPTXR, NYNRIN, ORAI2, PDE8B, PEX19, PIDD1, PPP2R2D, PPP4R3A, PUF60, RCCD1, RENBP, RGMB, RTL8B, SELENOI, SLC1A1, SPC25, ST3GAL5, STON2, TMEM178A, UTP14C, ZC2HC1A

Column: 41537_2024_439_MOESM2_ESM.xlsx-Supplementary_Data_File_S8-Unnamed_1529
Genes (30): ACVR2A, ANKRD65, ASAP2, BABAM2, BCHE, C16orf89, CBARP, CBS, CCDC184, COLGALT1, EIF6, EPS8, FAM217B, GLT1D1, GPC6, LDLRAD4, NDP, PAQR3, PDE9A, PDGFRA, RBP4, RBSN, RIPPLY2, RXRA, STOX1, TMEM179, TMEM245, XIAP, ZNF106, ZNF251

Column: 41537_2024_439_MOESM2_ESM.xlsx-Supplementary_Data_File_S8-Unnamed_1530
Genes (30): ACHE, CFDP1, CNOT11, CYP4V2, DESI2, DNASE1L2, DOCK3, EDNRB, FAM171B, GOLT1A, HAS3, HID1, IL17RD, MAP3K7, MGAT5, MTUS1, MYRF, NCOR2, NIPA1, NT5E, PBX2, PEX5L, POU6F1, PRICKLE4, RUVBL2, SGO2, SLC7A1, TRIP13, TUBB6, ZCWPW1

Column: 41537_2024_439_MOESM2_ESM.xlsx-Supplementary_Data_File_S8-Unnamed_1531
Genes (25): CDH20, DIABLO, DSTYK, EPHB2, EVC, FABP3, HECTD4, INTS14, MINDY3, MRPS2, NCOR1, PBX2, PIP4P2, PMEPA1, PPM1J, RAB11FIP5, RABL6, RSPH1, RUBCN, SGCE, SOD3, STARD4, SYNDIG1, USP10, WAPL

Column: 41537_2024_439_MOESM2_ESM.xlsx-Supplementary_Data_File_S8-Unnamed_1532
Genes (26): ACSS2, ATF5, BORCS7, CCDC3, CCN2, CCNB2, CSRP2, CYP2J2, DUT, ELFN1, FADD, GPRASP2, HOXA7, HTRA2, KCNK1, NDC1, PDLIM3, PRR3, RAB34, RAE1, RHNO1, SCN2A, SINHCAF, SLC25A27, ZMAT3, ZNF423

Column: 41537_2024_439_MOESM2_ESM.xlsx-Supplementary_Data_File_S8-Unnamed_1533
Genes (25): ALKBH4, AP1S2, BGN, BRINP3, CD83, CHST10, COMMD1, CYP26A1, DAP3, DCN, FAM124A, GDPD5, GPC5, LRWD1, MAPK11, OXLD1, PTH1R, RAB9B, RGCC, SHMT2, SLC35F6, TALDO1, TMEM268, WDCP, WNK2

Column: 41537_2024_439_MOESM2_ESM.xlsx-Supplementary_Data_File_S8-Unnamed_1534
Genes (22): ASPDH, C2orf80, CCDC88C, CCKBR, CMTR1, DIP2C, ELAVL4, EMC8, ETV5, GABRA3, IDH3G, KCNT1, MED1, MMP14, PARP3, PRELID3B, RAP1GAP, REC8, RUBCN, SMIM7, TRIB3, ZNF691

Column: 41537_2024_439_MOESM2_ESM.xlsx-Supplementary_Data_File_S8-Unnamed_1535
Genes (29): ALDH3B1, APOLD1, ARL4C, CACNB1, CALD1, CARD19, EFS, EMC8, ETFRF1, GPRIN1, HDHD5, HECW1, HSPA12A, INIP, KCTD7, KYAT3, PEBP4, PIGU, PPARGC1A, PPP2R2D, RGMB, SEMA6C, SLC38A5, SLC71A2, TIMM29, TLCD5, TMEM240, USP16, ZCCHC3

Column: 41537_2024_439_MOESM2_ESM.xlsx-Supplementary_Data_File_S8-Unnamed_1537
Genes (24): AAR2, CD248, CSF1R, DENND6B, ELOVL2, F8A2, GADD45G, GTF2IRD1, GUF1, HILPDA, IFT57, ITPA, LAMB2, LMTK3, MCAM, MTREX, NOL3, PANK1, PARP3, PCDH1, PLP2, SESN3, TBC1D16, TH

Column: 41537_2024_439_MOESM2_ESM.xlsx-Supplementary_Data_File_S8-Unnamed_1538
Genes (30): AVPI1, CAPN10, CAPRIN2, CCDC152, CEP15, DIP2C, DUSP14, EEF1AKMT1, ENAH, EPOP, FOCAD, GINS1, HNRNPCL1, ITPR1, KLHL42, LIG4, LYSET, MED24, MOB3B, MPPED1, MRPS21, MTFR1L, NPPA, REPS2, SGF29, SUZ12, TMEM51, USP27X, VPS11, YDJC

Column: 41537_2024_439_MOESM2_ESM.xlsx-Supplementary_Data_File_S8-Unnamed_1541
Genes (28): ALPL, COA7, DENND6B, ELOA, EVC, FAM234A, FN1, FNDC5, LACC1, LRFN3, MINDY3, MMD2, NOP16, PBX2, PCGF2, PPP2R2D, PPP6C, RBSN, RITA1, SCYL2, SMIM20, SPOUT1, TBC1D10A, TKTL1, TRIM3, TULP4, UBTD1, USB1

Column: 41537_2024_439_MOESM2_ESM.xlsx-Supplementary_Data_File_S8-Unnamed_1542
Genes (28): ALDH7A1, ARHGEF6, BDH1, CACNB1, CDH13, COQ8B, EVC, FBXO17, FERMT2, GRIP1, LRRC73, MFSD12, MYOM1, OR10R2, PIP4P2, PLPP5, PRKCE, PRSS3, PSME3IP1, SLC2A4, SLC35F6, SYNM, UACA, UBC, UNC5A, WNK2, YPEL4, ZMAT3

Column: 41537_2024_439_MOESM2_ESM.xlsx-Supplementary_Data_File_S8-Unnamed_1543
Genes (30): ABRACL, ACTN4, ATAD3B, CCNP, CCR5, CDH24, CDS1, CHMP7, CRACDL, DNM3, DOCK3, EME2, ERBIN, FERMT2, FKBP10, FRS3, INTS11, JADE3, KMT5B, LRFN3, LYPD6, MYO6, NCKAP1, NCLN, NSFL1C, PDXP, RUBCN, SPOUT1, TIMM10B, TMEM97

Column: 41537_2024_439_MOESM2_ESM.xlsx-Supplementary_Data_File_S8-Unnamed_1544
Genes (25): ABHD6, ACKR1, ADIRF, AMOTL2, ARHGEF7, ASAP2, ATG101, BBOX1, BORCS7, CMTM6, DSCAML1, EIF2B2, FAM43B, FDXR, GAPDH, GDF11, IRS2, ISL1, LIMD2, MICU3, PDE4A, SLX4, SRGAP2B, UBE2T, VARS1

Column: 41537_2024_439_MOESM2_ESM.xlsx-Supplementary_Data_File_S8-Unnamed_1545
Genes (24): ACOX1, ALDH1B1, COA7, DACT1, DEDD2, DHRS13, EFS, GIT2, KIAA1549L, LMO3, MED27, NOL3, PER3, PTDSS1, PXYLP1, RAMP2, SAYSD1, SF3B4, SLC16A9, SNX7, SSX2IP, TMEM108, VWF, ZFYVE9

Column: 41537_2024_439_MOESM2_ESM.xlsx-Supplementary_Data_File_S8-Unnamed_1546
Genes (25): ABTB3, AHDC1, BCAR1, BTG3, CACTIN, CMTM4, CNNM1, CPEB2, CXADR, DDX3X, EIF5AL1, EXOSC1, GASK1B, GFOD1, KIF21A, MYO6, PDGFRB, PPT2, RABL6, SDCBP2, SLC1A5, TMEM150C, TTBK1, VIPAS39, YWHAZ

Column: 41537_2024_439_MOESM2_ESM.xlsx-Supplementary_Data_File_S8-Unnamed_1548
Genes (29): C1QTNF5, CHGA, CNOT9, COA6, DNAJC18, FAM222B, FBXO27, FHL1, FST, GLT1D1, H2AC25, LIX1, LNPK, MFSD12, MXD3, NUDT1, PAM, PHLDB1, PRKAR1A, PSMD13, PSRC1, RETREG1, RHOXF2, SNX10, TGFA, TMEM131L, TRAF3, TTC28, YDJC

Column: 41537_2024_439_MOESM2_ESM.xlsx-Supplementary_Data_File_S8-Unnamed_1549
Genes (26): ACD, ADPGK, AP5M1, APBB1IP, AS3MT, ASCL1, BBS5, BRICD5, CMTR1, DNAJC18, ELOVL2, FANCF, GALNT13, KIT, KMT5A, MRGBP, PFN1, PRKN, PSMB3, RBP1, RPL39L, RTL5, SLC52A2, SRGAP1, SRPRA, TPGS1

Column: 41537_2024_439_MOESM2_ESM.xlsx-Supplementary_Data_File_S8-Unnamed_1550
Genes (27): AAR2, ADCY1, ARHGEF6, ATG12, COL4A1, DRP2, FAM234A, FLRT2, HERC2, IQGAP3, IRGQ, KAZN, LIFR, MXD3, PPM1J, PSMB4, PSMD10, RAB7A, RBSN, RHBDL1, SLC29A4, SLC39A12, SMIM7, SNORC, SPIRE2, TESC, VANGL2

Column: 41537_2024_439_MOESM2_ESM.xlsx-Supplementary_Data_File_S8-Unnamed_1551
Genes (25): ACSBG1, ATG5, C2orf15, CASTOR1, CDIN1, CDKN2A, CECR2, EDNRB, EPS8, FSCN3, GRM4, HS3ST2, KANSL3, KLF15, KMT5B, MED14, MPDZ, PLCXD3, PSMB5, PTPRM, RBP1, SLC2A11, SPNS2, THAP12, TIMM10B

Column: 41537_2024_439_MOESM2_ESM.xlsx-Supplementary_Data_File_S8-Unnamed_1552
Genes (25): ANOS1, ATP5MF-PTCD1, BABAM2, CPNE5, CTTNBP2NL, EFS, GNG5B, KANSL1, MAGEE1, MFGE8, MIGA2, MRPL49, NUCLEOLIN, NXPH3, PDE4A, PTGER3, RCCD1, RFTN1, SH3BP4, SPHK2, SSB, SYNJ1, TIAM1, TM6SF1, TRIM32

Column: 41537_2024_439_MOESM2_ESM.xlsx-Supplementary_Data_File_S8-Unnamed_1553
Genes (26): ABHD17A, ABL2, C2CD5, CAMK1G, CMTR1, DCN, EFNA2, EIF5, GPR176, GTF2H1, KMT5B, LDAH, LRRD1, MPP2, NHSL3, PAGR1, PDE4B, PHRF1, POMK, PSMB9, SDCBP2, SPMIP6, STMP1, STXBP6, TRIM9, VPS25

Column: 41537_2024_439_MOESM2_ESM.xlsx-Supplementary_Data_File_S8-Unnamed_1554
Genes (28): ADCY5, AMER3, APCDD1, ARHGAP44, CCDC3, DLX5, FAM171A2, FES, FRRS1L, HS3ST2, IL34, IPO13, MED6, NCKAP1, NECTIN1, NKAPD1, OPCML, PLCD1, PSD3, PTPRM, RAB9B, SLC4A10, SMIM20, SNX7, TBC1D7, TDRD7, TIMM10B, TMEM51

Column: 41537_2024_439_MOESM2_ESM.xlsx-Supplementary_Data_File_S8-Unnamed_1555
Genes (24): ATF5, CA12, CDK8, CELF6, CELSR1, CIRBP, COL4A1, COMT, DCPH1, DRC11, ERBB3, FANCG, KLHL42, KYAT3, LRRC20, MXRA8, NDOR1, PRICKLE4, PRRT3, SC5D, SDHAF4, SLC38A3, TMEM179, UBE2C

Column: 41537_2024_439_MOESM2_ESM.xlsx-Supplementary_Data_File_S8-Unnamed_1556
Genes (27): ABCG2, AGO4, CCDC169-SOHLH2, CHMP7, DENND2A, EIF2B4, ELAVL4, GCN1, GDA, GON7, KDM5D, KLHL13, MRPL57, NADK2, NOA1, PIP4P2, RABL6, RIOX1, SEMA4C, SLC4A4, SLC71A2, SPATA13, TESC, TUBG1, UGGT1, WFDC1, ZCCHC3

Column: 41537_2024_439_MOESM2_ESM.xlsx-Supplementary_Data_File_S8-Unnamed_1558
Genes (22): ABCG2, ATP8A1, CH25H, DTX1, DTX4, FSTL1, GLRB, GLT1D1, INSM1, IRS2, KLHL42, LMAN2L, MXRA8, NALF2, NDUFA13, NGDN, PORCN, RABL6, TACC2, TRA2B, UBTF, WDR83

Column: 41537_2024_439_MOESM2_ESM.xlsx-Supplementary_Data_File_S8-Unnamed_1559
Genes (29): BCAR1, C11orf96, CRLF1, ENAH, GRID1, GRIN2C, HTRA1, IFT20, KCNMA1, KIF18B, LEF1, LGI1, MAP7D2, NECTIN1, PALLD, PRICKLE4, RASL11B, RBMX, RUBCN, SCTR, SDE2, SYNM, TEK, THAP12, TIMM10B, TMEM97, TNFRSF6B, TRIM27, TRIM32

Column: 41537_2024_439_MOESM2_ESM.xlsx-Supplementary_Data_File_S8-Unnamed_1560
Genes (26): ABHD17B, ANKS1B, ARL6IP4, B2M, BCAM, CADM2, DRC5, DSCAML1, HDAC11, IRS2, JADE1, KIF26A, LIFR, LRRC4, NKRF, PCNX4, PDE4B, PYGL, RILPL1, RUBCN, ST3GAL5, STX18, TRAF3, VWF, WDHD1, ZMAT3

Column: 41537_2024_439_MOESM2_ESM.xlsx-Supplementary_Data_File_S8-Unnamed_1561
Genes (27): ADAMTS18, AMER2, APCDD1, AREL1, ARID4B, AVPI1, BTBD9, CHADL, CHRDL1, CLIC1, COL26A1, DIRAS2, HEG1, KANSL1, KCNAB1, LYRM9, RAD51AP1, RALYL, REC8, RPS6KL1, RTRAF, TAF1A, TREH, TRPM2, TTK, TULP4, ZNF106

Column: 41537_2024_439_MOESM2_ESM.xlsx-Supplementary_Data_File_S8-Unnamed_1562
Genes (28): ABCA7, ANAPC15, AP3B2, BABAM2, CCN1, CNEP1R1, COLGALT1, CTSD, DIP2C, EIF2S2, FGB, GABRG1, GCA, GUCY1B1, ICE1, IFT22, MYO6, PPP2R2D, PPP4R3B, PRICKLE4, SIRT7, SLC25A33, SMIM20, SMPD3, SMR3B, UPP1, USP9X, VSIR

Column: 41537_2024_439_MOESM2_ESM.xlsx-Supplementary_Data_File_S8-Unnamed_1563
Genes (25): A2M, ABCB1, ANKS1B, ANOS1, CENATAC, CFDP1, CPTP, CUL7, DHRS11, DHX16, DNAJC18, GINM1, MOXD1, MYEF2, MYO18A, NR2F6, PDGFD, RAC1, SGIP1, SPOUT1, SQLE, TMEM204, TMEM86B, TSPOAP1, WNK2

Column: 41537_2024_439_MOESM2_ESM.xlsx-Supplementary_Data_File_S8-Unnamed_1564
Genes (25): AKT3, CDH24, CNDP2, FZD3, GRIA3, GUCY1A1, HACD2, IRX5, KLHL32, MFNG, MRFAP1L1, NRIP2, NSMF, PHLDA1, PJA1, PPFIA4, PPP1R26, PRR3, RGN, SOD3, TRO, TUBA1B, TUNAR, USP27X, WWC1

Column: 41537_2024_439_MOESM2_ESM.xlsx-Supplementary_Data_File_S8-Unnamed_1565
Genes (25): ABLIM2, BTBD8, CENPA, COLEC12, DIO2, ELOVL6, FCGR3B, FOCAD, HNRNPLL, HSBP1, IL1RAP, NKAPD1, NKX2-2, NR3C1, PDE1A, PLXNA1, POU3F4, PPP1R1A, SLC45A3, SMIM14, TMEM242, TRIM26, UTP14C, WDR83, ZNF106

Column: 41537_2024_439_MOESM2_ESM.xlsx-Supplementary_Data_File_S8-Unnamed_1566
Genes (32): ACOT4, AMY2B, ARPC5, CARTPT, CIDEB, COQ8A, FOXRED2, GFOD1, GGT1, GNB4, GPAT4, GPR173, IRS4, LFNG, LGI4, LRPPRC, MIEF1, PLS3, PPP4R3A, PRICKLE4, RUBCN, SAP30L, SELENOI, SETSIP, SNX22, SVOP, TCF20, THBS2, TM6SF1, TRMT10C, YJEFN3, ZNF841

Column: 41537_2024_439_MOESM2_ESM.xlsx-Supplementary_Data_File_S8-Unnamed_1567
Genes (28): AGO1, ALKBH6, ALPL, ANAPC15, CDC42, CLMP, CMTR1, GLCCI1, HDHD5, HGS, KCNH3, LIMS2, NKAPD1, NTN4, PCNT, PDE4B, RASL10B, SLC2A1, SLC8A2, SREK1, SUSD4, TMED3, TMEM254, TMEM97, TOMM40L, UCHL5, YPEL4, ZSWIM8

Column: 41537_2024_439_MOESM2_ESM.xlsx-Supplementary_Data_File_S8-Unnamed_1568
Genes (24): ACTR6, ASS1, DBF4B, ENAH, GAB1, GPR158, HLA-C, LDLRAD4, LPL, LRWD1, NMB, PAMR1, PCGF2, PLCL2, RAMACL, RPP25L, RUBCN, SC5D, SIK1, SLC35F6, SPATA2L, TMEM254, TSPOAP1, YWHAE

Column: 41537_2024_439_MOESM2_ESM.xlsx-Supplementary_Data_File_S8-Unnamed_1569
Genes (26): ABHD17C, ACAT2, AMOTL2, CIART, COQ8B, CRYBG3, EBF4, EFNB2, EMID1, GNG10, LIMCH1, MEX3D, MON1A, MRNIP, MSANTD4, PPM1B, RGS9, SH3BGR, SKIC2, SLC1A1, SLC27A3, SLC35F6, SMIM19, TMEM263, TOM1L1, YDJC

Column: 41537_2024_439_MOESM2_ESM.xlsx-Supplementary_Data_File_S8-Unnamed_1571
Genes (24): AAR2, ABHD17C, ASTN2, ATP5PD, CACNA1B, IFNW1, KAZN, MAP1LC3B, MED19, NEURL1B, NR2E1, OXLD1, PANK4, PLPPR1, PLXNA1, POU3F2, PSMA5, PTX3, RAB11B, RNF182, RUBCN, SBK1, SQLE, TPST1

Column: 41537_2024_439_MOESM2_ESM.xlsx-Supplementary_Data_File_S8-Unnamed_1572
Genes (26): ABCA8, ALDH1L1, ARF3, ASS1, ATG101, C11orf96, CYB5R2, DCN, ELP1, ENKD1, ERBIN, GRIA4, IGSF11, LEF1, LTBP1, MED6, NLGN4X, NTN4, PAG1, PDGFRA, PINK1, PLAT, RHBDD3, RNF180, TMEM242, ZFAND5

Column: 41537_2024_439_MOESM2_ESM.xlsx-Supplementary_Data_File_S8-Unnamed_1573
Genes (26): CA12, CPTP, EVC, FAM229B, FMN2, GPRASP2, GTF2A2, HK2, LRRD1, NECTIN2, NR2F2, OSGEP, PAIP2B, PCDHGC4, RABL6, RLIG1, SAP130, SCARA3, SDHAF4, SIPA1L2, SLC24A3, SLC8A1, SOCS2, SYTL1, TRAF3IP2, TSPAN15

Column: 41537_2024_439_MOESM2_ESM.xlsx-Supplementary_Data_File_S8-Unnamed_1574
Genes (23): CARD8, CCDC136, CTTNBP2NL, DLGAP3, DOK5, FAM241B, GRIK5, INTS13, LRFN3, LRP8, LRRC20, MRGBP, MTREX, NRXN1, PIK3CA, RAB3C, RBP4, RPP25L, RPRML, RTL8B, SGTB, TXNL4B, VIRMA

Column: 41537_2024_439_MOESM2_ESM.xlsx-Supplementary_Data_File_S8-Unnamed_1576
Genes (25): AKAP6, CELF3, CRABP2, DDTL, EID2B, ELOVL4, ENKD1, GEM, HDAC5, HECTD4, HLA-F, ITGB4, LRCH2, LRIG1, MAGI1, OGDHL, PIK3R3, RAPGEF3, SLC38A5, SNAI2, SYCP2L, TECPR2, TRUB2, TTBK1, VPS11

Column: 41537_2024_439_MOESM2_ESM.xlsx-Supplementary_Data_File_S8-Unnamed_1577
Genes (26): ALKBH6, ANP32D, EFNA1, FABP7, FEZF2, FKBP10, FLT1, FOCAD, FRRS1L, GABRG2, GPR37L1, HSPA13, INHBE, KIAA1549L, KLHL42, LCNL1, MRO, NELFCD, PRKAA2, SLC38A3, SMIM7, SORL1, SOWAHA, STOX2, TRMT10C, ZNF532

Column: 41537_2024_439_MOESM2_ESM.xlsx-Supplementary_Data_File_S8-Unnamed_1578
Genes (29): ALKBH4, BABAM2, BCAR1, C11orf96, CABLES1, DCLRE1B, ELP6, FAAP20, FCHO1, GPAT4, KAZN, KCTD1, OSBPL7, PPP2R2D, PRKAA1, PRSS51, PSMD4, RAB11FIP5, REEP6, RRAS2, SDHAF4, SHTN1, SLC16A1, SLC35F1, SLC38A5, SLN, TANC2, TRAF4, ZEB1

Column: 41537_2024_439_MOESM2_ESM.xlsx-Supplementary_Data_File_S8-Unnamed_1579
Genes (22): ADAMTS1, ARHGEF10, CFL1, CNNM1, COL4A1, COL9A3, CYP26A1, FAM222B, HCK, IFT172, KCTD4, LRRC23, MGAT5, MVB12B, PLCB1, RUNX1T1, SMIM11, TNC, TUBB1, VCP, VWA1, ZFYVE9

Column: 41537_2024_439_MOESM2_ESM.xlsx-Supplementary_Data_File_S8-Unnamed_1580
Genes (26): CCDC152, CFAP126, CHIC2, COA7, COLEC12, COQ8B, DLG5, DYNLL1, GPAT4, HIKESHI, IFFO1, KCNG1, LIME1, MICA, MYD88, MYEF2, PPP1R35, PPP2R2D, SELENOI, SLC38A5, SLC45A1, SLC46A1, SLCO3A1, STXBP6, TMEM108, TSPAN2

Column: 41537_2024_439_MOESM2_ESM.xlsx-Supplementary_Data_File_S8-Unnamed_1581
Genes (29): CDR2L, CMTM6, COL4A1, COXFA4L2, CPTP, CYP27A1, DUSP14, EED, FN1, GPR39, HES1, LCNL1, MAGI1, MEX3D, MINDY1, MRO, MXD3, MYBL2, NADK2, NME5, NXPH2, RAD51AP1, RHOV, RUBCN, SEC31B, STRN3, TMEM121B, TOLLIP, VARS1

Column: 41537_2024_439_MOESM2_ESM.xlsx-Supplementary_Data_File_S8-Unnamed_1582
Genes (22): ANKS3, APBB3, CACHD1, CCND1, CKMT1A, CTTNBP2, GABRG1, IRAK4, KLHDC9, LIMD2, MVP, NAA38, NADK2, PDE4B, ROBO3, S100A9, SELENOI, SLC12A7, SRSF9, THRB, TIMM10B, TOX

Column: 41537_2024_439_MOESM2_ESM.xlsx-Supplementary_Data_File_S8-Unnamed_1584
Genes (23): ADGRL2, ALKBH6, BCCIP, FBXL15, FRZB, GNG5B, IPCEF1, KLHL26, KNOP1, KYAT3, MRM3, NDP, NEK8, PDIA6, PLEKHG5, RUBCN, SAXO2, SEMA5A, TICAM2, WASHC5, ZFYVE16, ZNF598, ZSWIM8

Column: 41537_2024_439_MOESM2_ESM.xlsx-Supplementary_Data_File_S8-Unnamed_1585
Genes (25): ASAP2, ATL1, BBOX1, BSPRY, CDH11, CENPH, CETN3, EBF4, HTRA2, IL6R, KMT5B, LRFN4, NHSL3, NR2F6, NRXN3, PELI1, PPP2R2D, PXDC1, SLC16A1, SOHLH1, THAP12, TMEM242, UBA52, XYLT1, ZNF106

Column: 41537_2024_439_MOESM2_ESM.xlsx-Supplementary_Data_File_S8-Unnamed_1586
Genes (27): ACTR6, AK4, ASIC3, CACHD1, CKMT1A, COA7, DLD, FAM234A, FAM234B, FAXC, FSCN1, KIF4B, LRCH2, MAGOHB, MAPK11, MFSD12, OR6C1, PELI2, PLA2G4C, RITA1, SEC61A1, SH3PXD2A, SMG9, SMIM20, TMEM179, TMEM231, ZFYVE9

Column: 41537_2024_439_MOESM2_ESM.xlsx-Supplementary_Data_File_S8-Unnamed_1587
Genes (24): AGO1, BORCS8, BSG, CACFD1, CIB2, COA7, CSF1R, DDX25, ELP1, ERH, GAREM2, GPR39, HEG1, MC1R, OGDHL, PLEK, PPP4R3A, PWWP2B, SELENOI, ST3GAL5, SVBP, TSHR, UPP1, WSCD1

Column: 41537_2024_439_MOESM2_ESM.xlsx-Supplementary_Data_File_S8-Unnamed_1588
Genes (24): AMIGO1, APOA1, ATG16L1, CABLES1, COA4, DYNLT2B, EEF1AKMT1, ETV5, GFOD1, ICE1, LAMP5, MGP, NEO1, OXLD1, PDE4A, PRAG1, REC8, RECQL4, RPS6KL1, SERPINA4, SLC24A3, SNRPE, TTC28, UPF1

Column: 41537_2024_439_MOESM2_ESM.xlsx-Supplementary_Data_File_S8-Unnamed_1589
Genes (27): AKT3, ATG16L1, BBS5, CKMT2, CTTNBP2NL, DAGLA, EVC, FNDC5, IBTK, IGFBP5, IGFBP6, KANSL1, LASP1NB, MRLN, MYO5B, NAPRT, PAM, PDE1A, PPP4R3B, SLC38A5, SLC68A1, SLIT2, SNRPD1, THAP12, TIMM29, VPS11, ZSWIM8

Column: 41537_2024_439_MOESM2_ESM.xlsx-Supplementary_Data_File_S8-Unnamed_1590
Genes (23): ADGRA3, BMP7, CAND1, CGN, CIDEB, COA7, CUX1, ELMOD1, ELOVL6, HIKESHI, HSP90AA1, KYAT3, LRFN3, PNMA8B, PTMA, RBSN, RGS12, RUBCN, SAMTOR, TESPA1, THOC1, UTP14C, ZBTB14

Column: 41537_2024_439_MOESM2_ESM.xlsx-Supplementary_Data_File_S8-Unnamed_1591
Genes (28): ASAP3, ATAT1, AURKA, C3orf18, CCNQ, CDC25A, CHRM4, COLGALT1, CTTNBP2NL, DESI2, ELOVL2, FAM181B, GPAT4, HACD2, MMP15, NUAK2, NXT2, PPM1J, PPP1R18, PRAG1, RPL7, RUBCN, S100A1, SCN2A, SGSM1, SLC35F1, SMIM19, UBE2N

Column: 41537_2024_439_MOESM2_ESM.xlsx-Supplementary_Data_File_S8-Unnamed_1592
Genes (26): C3orf70, CEBPD, CLEC14A, CYP4V2, DEPP1, ELOVL4, FAM43B, FOXRED2, GFOD1, INS-IGF2, KATNA1, KLHL41, KNSTRN, MIMS2, MSI1, NUP153, PLK4, PRR12, PRSS3, SLC7A3, SLC7A8, SPON1, TNIK, XKR7, ZNF106, ZNF404

Column: 41537_2024_439_MOESM2_ESM.xlsx-Supplementary_Data_File_S8-Unnamed_1593
Genes (23): ABHD17A, ARFIP1, B3GALNT1, BSN, CABLES1, CARMIL3, CHMP7, COL26A1, GPAT4, LIAS, MED30, MRPL45, MSX2, NINJ2, NKAPD1, PAQR4, PDGFRB, PDIA2, PPT2, PRR5, PTH1R, RABL6, VPS11

Column: 41537_2024_439_MOESM2_ESM.xlsx-Supplementary_Data_File_S8-Unnamed_1595
Genes (25): AGER, CGNL1, CKS1B, CNR1, CYP2J2, DNAJC18, FCHO1, FEM1A, GPRIN2, OXLD1, PDE4B, PLPP5, PRR19, RABL2A, RPP25L, S100B, SLC7A8, SMIM19, STUM, TEAD1, THOC1, TRPC5, UBTD1, UFD1, ZNF248

Column: 41537_2024_439_MOESM2_ESM.xlsx-Supplementary_Data_File_S8-Unnamed_1596
Genes (27): CDON, CEP170B, CMTR1, CSRP2, FBXL2, FNDC5, GADD45A, GATB, GCN1, GREM1, GRK3, HNRNPCL1, HSPB6, IQGAP3, LRRC75B, LUM, MAPK11, MIER2, P3H1, PBX2, PGM2L1, PORCN, PPP4R3B, RGS5, TOX, TRPC4, ZC2HC1A

Column: 41537_2024_439_MOESM2_ESM.xlsx-Supplementary_Data_File_S8-Unnamed_1597
Genes (24): ACTN1, AP5M1, CSKMT, DLG5, ETNK2, GHRL, GNG4, GPSM3, LMNA, MCAM, MYO1B, NEURL1B, OLFML3, PIK3R3, RAPGEF6, RBMX2, RBP1, RBSN, RETREG1, SEZ6, TNIK, TRIM3, TRIM69, WNT7B

Column: 41537_2024_439_MOESM2_ESM.xlsx-Supplementary_Data_File_S8-Unnamed_1598
Genes (22): ATG101, CFAP210, ELP1, EMC8, FOXM1, FOXO6, GADD45G, GPR161, GSTP1, KNL1, MOB3B, NAA38, NEXMIF, NKAPD1, PPP1R14C, S100A16, SPP1, SUPT5H, TMEM242, TUSC3, VWA1, ZNF704

Column: 41537_2024_439_MOESM2_ESM.xlsx-Supplementary_Data_File_S8-Unnamed_1599
Genes (26): ANAPC15, BOK, CDKN3, DNAJB5, GALNT18, HID1, HSD17B10, HSPD1, INTS6L, L3MBTL1, MAGI1, NCEH1, NECAB3, PDE4B, PGD, PLCH2, PTGFRN, RCC2, SMIM19, SNRPB2, SPOUT1, TLCD5, TREH, TTC28, TTLL1, ZPR1

Column: 41537_2024_439_MOESM2_ESM.xlsx-Supplementary_Data_File_S8-Unnamed_1600
Genes (22): ARHGEF6, BBOX1, CDK9, CIMIP2A, GLCCI1, GPR153, INIP, KDM5D, MAP1S, MCM2, NUDT10, PDE4B, PLCD1, PMF1, RAPGEF3, SELENOI, SLC71A1, SYT3, TGM2, TLCD5, TMEM263, VPS11

Column: 41537_2024_439_MOESM2_ESM.xlsx-Supplementary_Data_File_S8-Unnamed_1601
Genes (30): ANAPC15, BMP7, BRMS1, BTNL9, CDC27, EPB41L1, FAR1, FZD2, GAREM1, INTS11, JAM2, KCNIP4, MAP7D2, MOGAT3, MON1A, MYBPC1, NADK2, NIPSNAP2, NUDT1, PIP4P2, PRICKLE2, RTCA, RTL8B, SELENOI, SHOX2, SOD3, STAM, TIMM10B, TPD52L1, TRAF4

Column: 41537_2024_439_MOESM2_ESM.xlsx-Supplementary_Data_File_S8-Unnamed_1602
Genes (26): CASKIN2, CDC7, COP1, DENND3, DNM3, EEF1D, ERBB3, FOCAD, GAREM2, HECTD4, HTRA2, IGFBP4, KAZN, LIN7B, MBOAT2, MYH9, NANOGP8, PSMD7, SC5D, SDHAF4, SLCO4A1, TM6SF1, TMEM139, TSLP, WASHC5, ZMAT3

Column: 41537_2024_439_MOESM2_ESM.xlsx-Supplementary_Data_File_S8-Unnamed_1603
Genes (24): AIF1L, ALAS2, ANAPC15, BAG5, BRINP3, CFAP126, CRACDL, CRLF2, EIF3G, ESYT2, FDX2, KCNQ3, MICU3, MOB3B, PLK1, POU2F1, RHBDD3, SEC31B, SELENOI, SPON1, SRGAP1, SRPRA, TMEM65, WFDC1

Column: 41537_2024_439_MOESM2_ESM.xlsx-Supplementary_Data_File_S8-Unnamed_1606
Genes (29): ADCY5, ANAPC15, BTBD8, CCDC116, CDRT4, COL1A2, CRACDL, CYP2J2, DNAJC18, FAM167A, FOCAD, GADD45G, GAREM1, ID4, INPP5D, MAF1, MID1, MTFR1L, NOP9, PKDCC, PLPP7, PSMB10, RGS4, SH3GL2, SMIM15, SYBU, TMEM41B, TPCN2, ZFHX3

Column: 41537_2024_439_MOESM2_ESM.xlsx-Supplementary_Data_File_S8-Unnamed_1607
Genes (24): AHDC1, C1QTNF1, CASKIN2, CDC42, DCPH1, DLX6, EMD, FAT1, FBLN1, FERMT2, GABRG1, HYCC2, IL34, KLHL26, KRTAP4-5, LRFN3, NBPF1, NIPSNAP2, PDGFRA, PLPBP, PTPRM, RALY, RIOX1, SRGAP1

Column: 41537_2024_439_MOESM2_ESM.xlsx-Supplementary_Data_File_S8-Unnamed_1608
Genes (28): ABLIM1, AMER2, ATF5, BAX, BCHE, BCLAF1, BEND5, CCDC184, COL11A1, DTX4, EMC9, FAM229B, HR, IL34, INTS14, MESD, NEMP1, PBDC1, PPIL6, RACK1, SLC7A10, SMIM10, SMIM14, SSH1, TMEM97, UAP1L1, UNC13B, ZC2HC1A

Column: 41537_2024_439_MOESM2_ESM.xlsx-Supplementary_Data_File_S8-Unnamed_1609
Genes (22): ACVRL1, CABLES2, CD40LG, DHRS11, E2F2, ELOVL4, GATD1, HDHD5, KRTAP5-1, LRRC23, LTBP1, NKAIN2, NTRK1, PCP4L1, PKN1, PLXNA4, PPP2R2D, RPL39L, SLC38A5, TIPE3, ZNF106, ZNF213

Column: 41537_2024_439_MOESM2_ESM.xlsx-Supplementary_Data_File_S8-Unnamed_1610
Genes (23): AP5Z1, ASIC2, CACNG8, CCSER2, CENPQ, CPLX3, CPTP, CSH2, DDR1, DOP1A, FAAP100, FDX2, MYH11, NECAB1, NTRK3, PBDC1, PDPN, PFDN4, RAB3D, RUBCN, SLC25A1, TANGO6, THSD1

Column: 41537_2024_439_MOESM2_ESM.xlsx-Supplementary_Data_File_S8-Unnamed_1611
Genes (26): ARHGAP39, ARPC1B, CBS, CDC14B, FKBP10, FOXRED2, HAUS5, KCNH2, LIMD2, LMAN2, MACIR, NEURL1, PDE9A, PDLIM3, PORCN, RIPPLY2, RPSA, RTKN, SCN7A, SELENOI, SLC38A5, SPOUT1, SYNDIG1, TMED3, TMEM263, UBALD1

Column: 41537_2024_439_MOESM2_ESM.xlsx-Supplementary_Data_File_S8-Unnamed_1612
Genes (22): AAR2, CACHD1, CAMKK1, CPTP, DACH1, DGKD, GLT1D1, LRRN3, MICU3, NGEF, NRG4, PER1, PIP5K1B, PPIB, RAB9B, RABL6, RBP1, RORB, SOS2, THAP12, VIPR1, WNK2

Column: 41537_2024_439_MOESM2_ESM.xlsx-Supplementary_Data_File_S8-Unnamed_1613
Genes (29): ABHD17C, AMOTL1, ANGPTL4, AP3B1, APLNR, B4GALT1, B4GALT6, CAMSAP3, CIDEB, CYP27A1, DLG3, DMBX1, EEF1B2, FBP1, FURIN, KANSL1, KLHL42, NADK2, PPM1H, PRIMA1, PSMB9, SMIM20, TCAF1, TMEM263, WNK2, YEATS2, ZBTB12, ZNF106, ZSWIM7

Column: 41537_2024_439_MOESM2_ESM.xlsx-Supplementary_Data_File_S8-Unnamed_1614
Genes (24): ALPL, ARHGAP26, C6orf47, CCDC163, DLX4, FOXO1, GABRG2, KCTD7, MATN2, NOL4L, NOTCH3, NPY, PARM1, PLD2, REEP1, RFLNB, RPL15, SLF1, SOX15, STARD4, STX6, TIMM10B, VARS1, VWA1

Column: 41537_2024_439_MOESM2_ESM.xlsx-Supplementary_Data_File_S8-Unnamed_1616
Genes (26): ADGRL3, C2CD5, CACNB4, CASP2, CD74, CDK3, DAB1, DRC11, FAAP100, FMNL1, KCNK3, LRP8, MMP28, MTREX, NES, PAM, PLXNA2, RABL6, RIPOR2, RYR2, SPMIP6, STON2, SUMO2, TULP4, VIRMA, WDR54

Column: 41537_2024_439_MOESM2_ESM.xlsx-Supplementary_Data_File_S8-Unnamed_1617
Genes (26): ALDH1B1, BAG3, CACNA2D1, CCDC78, CCND2, COL4A2, DLG2, FNDC5, HPCA, ISYNA1, KCNIP3, KLHL42, KRT19, LARGE1, LRRC4, MUSTN1, NUDT10, RAD54L, RBM44, RNF5, SLC35D4, SLN, SPOUT1, TCAF1, WFDC1, ZFPM2

Column: 41537_2024_439_MOESM2_ESM.xlsx-Supplementary_Data_File_S8-Unnamed_1618
Genes (30): ABCG2, ABHD17B, ADGRV1, AS3MT, C2CD5, CARD19, CX3CR1, DAPK1, ECM1, EPHA7, HIVEP1, KLHDC8A, LAMC1, LURAP1, MDC1, MYORG, NCKAP1, NR2C2AP, PPFIA2, RAE1, RUBCN, S100A8, SGCE, SGF29, SPACA9, SPOUT1, STMP1, USO1, WHR1, ZPR1

Column: 41537_2024_439_MOESM2_ESM.xlsx-Supplementary_Data_File_S8-Unnamed_1619
Genes (26): ABLIM3, ADCY5, BRINP3, BST2, CCN1, COA7, FAM234A, HSPA1L, IFT172, IL3RA, ITIH2, LAT2, LRFN1, MAGI2, MED28, MINDY3, MPP2, MYCL, MYT1L, PLEKHO1, PRICKLE4, SLC35F1, SPNS2, TECPR2, TRIM32, ZKSCAN8

Column: 41537_2024_439_MOESM2_ESM.xlsx-Supplementary_Data_File_S8-Unnamed_1621
Genes (26): ADCK5, BORCS7, BTBD9, C3orf70, CHRNA4, CLEC2L, CPS1, EEF1G, ENAH, GTF2H4, IDH2, LRRC17, MALSU1, MARK1, NCBP3, NKAPD1, NUFIP2, PDLIM3, PIP4P2, RASL12, RGN, RND1, SLC29A4, SPEG, SYNM, ZBED11

Column: 41537_2024_439_MOESM2_ESM.xlsx-Supplementary_Data_File_S8-Unnamed_1622
Genes (27): ABCG2, ASS1, CARTPT, CIP2A, CORO7, DHRS3, ENO1, FAM169A, FBLN1, HECTD4, HNRNPCL1, KCNH2, KIRREL3, LDLRAD4, NBPF1, RBSN, RPL4, RYBP, SFXN5, SLC15A2, SLC35F1, SLC7A10, SPOUT1, TMEM263, TOX, USP39, ZCCHC3

Column: 41537_2024_439_MOESM2_ESM.xlsx-Supplementary_Data_File_S8-Unnamed_1623
Genes (24): ACY1, ADARB2, ATG101, CXCR5, HERC2, HES1, IRS2, LMO7, MRGBP, NIT1, NTMT1, PAM, PARVA, PIR, PRPF6, RAP1GAP2, RAVER1, RPL3, SHISA2, SMG9, SQLE, TIMM10B, TULP4, ZPR1

Column: 41537_2024_439_MOESM2_ESM.xlsx-Supplementary_Data_File_S8-Unnamed_1624
Genes (24): AMOTL2, APLP2, ATL1, BBS5, CACNB4, CCND1, CLCN2, COA4, DIRAS2, DSE, FAM216A, KIT, MIEF1, PAGR1, PAK6, PGK1, PHKG1, PSMB9, RASGEF1A, SEMA6D, SHROOM1, SLC25A34, SNX7, UBTD1

Column: 41537_2024_439_MOESM2_ESM.xlsx-Supplementary_Data_File_S8-Unnamed_1625
Genes (26): AFF3, ANKRD34A, ARHGAP39, BST2, C3orf70, CBLN1, DISP2, FAF1, GLT1D1, MBD1, MIMS2, NOL3, PAM, PDE6B, PGM2L1, PRPS2, RPS5, SEC31B, SLC46A1, SPACA6, TIMM10B, TMEM242, TMEM245, TRIM26, VGF, VPS35L

Column: 41537_2024_439_MOESM2_ESM.xlsx-Supplementary_Data_File_S8-Unnamed_1627
Genes (26): ADORA1, AJM1, BBS5, BTNL9, CHST3, CMTR1, DOCK9, FAM234B, GPR160, HLA-DMB, MASP1, MEX3D, NCBP3, NQO1, NR1I2, PDK1, PDZRN3, PPP2R2D, RPL7A, SERTAD4, SGCE, SHCBP1, SPMIP6, UBE2T, UNC79, ZPR1

Column: 41537_2024_439_MOESM2_ESM.xlsx-Supplementary_Data_File_S8-Unnamed_1628
Genes (30): AAR2, AREL1, CAPN10, DDX3Y, DEFB126, DSP, ELP1, FAM216A, FDX2, FGF17, IL17RD, LRWD1, MYEF2, OPCML, PAGR1, PGAP4, PLPBP, PPP4R3B, PRMT1, PTPN5, PTPRK, PXYLP1, RASL11B, RPLP0, RUBCN, SLC1A1, STOX2, TRIM26, ZIC3, ZMYM2

Column: 41537_2024_439_MOESM2_ESM.xlsx-Supplementary_Data_File_S8-Unnamed_1629
Genes (24): ABCG2, ABTB2, ANKRD30B, ASTN1, CALD1, CCDC3, COL5A2, CRACDL, EIF4ENIF1, FBXO17, GPR158, KNOP1, MPC1, MTCL2, MYO1B, NBEA, NR1I3, PAK6, PDE9A, PSMA5, RASGEF1A, RP2, TMEM35A, ZCCHC3

Column: 41537_2024_439_MOESM2_ESM.xlsx-Supplementary_Data_File_S8-Unnamed_1630
Genes (30): ADCY5, AIF1, CCDC152, CFAP90, COXFA4L2, ELOVL6, ETS1, EVC, GABRA3, HEY1, IFFO1, LHFPL6, LNPK, MXD3, PIK3R3, PLS3, PRR3, REC8, RILPL1, RPL30, SDSL, SLC16A9, SOX12, SPX, TIMP3, TMEM268, UBE2D3, ZMAT3, ZMYM5, ZNF106
